Gene lists read by software from the paper's tables and supplementary files (Rummagene). Names were converted to human gene symbols, whatever the organism studied; row order is not kept.

Genes (61): TCF7L2, EGR1, ELF1, USF2, SRF, NFYB, MEF2A, FOXP2, SMARCC1, MAFK, ZNF263, MAX, E2F4, CTCF, WRNIP1, ELK4, CHD2, RAD21, NRF1, MAFF, MYC, IRF3, E2F6, JUND, SP2, PRDM1, GTF3C2, SP1, ATF3, ZNF143, NFYA, TCF12, FOS, JUN, STAT1, MEF2C, ZEB1, REST, RFX5, GABPA, CEBPB, YY1, TAL1, BCL11A, ETS1, FOSL2, NR2C2, BRCA1, BHLHE40, EBF1, BCLAF1, BCL3, ZBTB7A, USF1, GTF2F1, SUZ12, POU2F2, PBX3, SPI1, ZNF274, GATA2
Column: NIHMS808251-supplement-supp_table3.xlsx-sheet1-Transciption_factor_chromatin_modifier
Caption: observing distinct patterns of TF/CR enrichment in each module, consistent with their differential co-regulation (**Supplementary Table 3**)

Paper: PMC5841760
